Paper: PMC11168414
Source: Rummagene, which extracts columns of genes from supplementary tables. Genes are given as human symbols even where the study used another organism, and not in the table's order.

Column: ic4c01365_si_001.pdf-1-Unnamed_1
Genes (5): RPS13 RPS15 RPS16 RPS17 RPS18

Column: ic4c01365_si_001.pdf-2-S19
Genes (8): RPS20 RPS21 RPS23 RPS24 RPS25 RPS26 RPS27 RPS28
